Paper: PMC10811909
Source: Rummagene, which extracts columns of genes from supplementary tables. Genes are given as human symbols even where the study used another organism, and not in the table's order.

Column: 13073_2024_1288_MOESM1_ESM.xlsx-Table_S4-Unnamed_2
Genes (189): IGFBP4, ADAM12, VCAM1, MXRA5, SGCD, LUM, ITGB5, GREM1, ITGB1, THBS2, IL6, FAS, MMP3, AREG, FBN1, TPM2, SGCB, WNT5A, COL4A1, FOXC2, COL16A1, MYLK, BDNF, COL6A3, GADD45B, MFAP5, MATN2, TPM4, LOXL1, DAB2, ECM1, GADD45A, IGFBP3, SFRP1, FZD8, MSX1, ELN, VEGFA, CALU, ACTA2, LAMC1, COL3A1, FUCA1, ITGAV, MEST, COL1A2, DST, TNFRSF12A, BMP1, TIMP3, SPARC, CDH11, PMEPA1, SLC6A8, LRRC15, ID2, GPX7, COL5A2, ENO2, FSTL1, CAPG, NNMT, TFPI2, PPIB, RHOB, DPYSL3, PDGFRB, MMP2, CD44, TNC, EFEMP2, DKK1, COL4A2, SDC4, COL1A1, CTHRC1, CAP2, TIMP1, MATN3, CXCL1, SNTB1, FN1, FBN2, CALD1, MCM7, FGF2, VCAN, SERPINE2, FSTL3, HTRA1, SNAI2, PFN2, PMP22, OXTR, LOX, ECM2, FBLN5, WIPF1, SAT1, COLGALT1, COL12A1, SERPINE1, PDLIM4, CXCL8, NTM, COMP, LAMA3, LRP1, INHBA, LGALS1, LOXL2, LAMA1, ABI3BP, TPM1, CDH2, IGFBP2, ITGA5, POSTN, PLAUR, CXCL12, MAGEE1, IL32, TGFBR3, SPP1, CRLF1, VEGFC, GPC1, COL5A3, EDIL3, GLIPR1, SLIT3, PTX3, FLNA, COPA, COL8A2, DCN, TGFB1, SERPINH1, MMP14, TGFBI, LAMA2, FBLN1, TNFAIP3, ITGA2, NT5E, CXCL6, TNFRSF11B, COL6A2, CADM1, FAP, FMOD, NID2, PVR, FERMT2, GEM, SPOCK1, LAMC2, BASP1, SFRP4, FBLN2, PCOLCE, QSOX1, COL7A1, NOTCH2, MYL9, JUN, P3H1, SDC1, BGN, MGP, IL15, PLOD2, VIM, GJA1, TAGLN, RGS4, PTHLH, EMP3, PRRX1, APLP1, COL5A1, THY1, PLOD1, ANPEP, TGM2, THBS1, PLOD3, GAS1, CD59
